Paper: PMC11665675
Source: Rummagene, which extracts columns of genes from supplementary tables. Genes are given as human symbols even where the study used another organism, and not in the table's order.

Column: mmc3.docx-1-Antibodies_for_immunoblot_analysis
Genes (6): DLAT, LIAS, GCSH, FDX1, MECR, DLST
